Gene lists read by software from the paper's tables and supplementary files (Rummagene). Names were converted to human gene symbols, whatever the organism studied; row order is not kept.

Genes (5): LGR5 GUCY2C KLRK1 CDH17 MSLN
Column: jco-43-0994.nxml-TABLE_1-Target

Paper: PMC11895826
